Gene lists read by software from the paper's tables and supplementary files (Rummagene). Names were converted to human gene symbols, whatever the organism studied; row order is not kept.

Genes (8): ATM, BCL2, BCL6, BIRC3, CCND1, LAMP1, MALT1, TP53
Column: 1471-2105-10-10.nxml--Unnamed_0
Caption: copy number value, we centered the estimated log2ratio around log2 3. With the denser 2**5**  Copy number estimation results obtained on 10K Array data of sample JEKO-1gene regionBCL6C-MYCCCND1BIRC3ATMD13S319LAMP1TP53MALT1BCL2

Paper: PMC2674052
